Source: Rummagene, which extracts columns of genes from supplementary tables. Genes are given as human symbols even where the study used another organism, and not in the table's order.

Genes (112): SHE, COL4A1, PODXL, ICAM2, ESAM, CDH5, NES, FGD5, TIE1, HHIP, SEMA6B, TINAGL1, ECE1, PEAR1, KDR, SPECC1L, PPP1R18, TRIOBP, RASIP1, CLDN5, PPFIBP1, SHANK3, TUBB6, TM4SF1, STAB1, CD99, TFPI, LAMB1, PXDN, HYAL2, ACVRL1, MICAL3, ANKRD1, MFNG, VWF, CRIP2, ECSCR, HSPG2, ITGA5, TXNDC5, EMCN, THBS1, CCN2, DIPK1B, PDGFB, TAS1R1, EHD2, RHOJ, ERG, PRSS23, GRAP, GNG11, RAB32, CD93, VAMP8, GIMAP8, NOTCH4, GNAI2, ARHGAP31, ADAM15, DYSF, LYL1, VIM, PHF12, ENG, FKBP10, BGN, FOXD4, CAV1, SERPINH1, COL18A1, GIMAP7, ARHGDIB, ROBO4, SOX17, BMX, EGFL7, CLEC14A, RHOA, TGFB1, SERPINE1, MMP1, LIMS2, DNAJB4, VAT1, VAPB, PECAM1, APLN, SRGN, PTPRB, ESM1, PTX3, MMRN2, RGS3, MCAM, SOX18, MMRN1, RANBP9, NNMT, SCUBE1, ABI3, GJA4, SHC1, ATG9B, PLXND1, ANPEP, SLC38A2, CD34, ADGRL4, LAMA4, AFAP1L1, TGFB1I1
Column: 12864_2014_6406_MOESM2_ESM.xls-Sheet1-Genesymbol
Caption: short, we used the sum of the relative expression of 150 tags (Additional file **2**)  Additional file 2: Table S2: List of 150 tags used for endothelial classification as described in Figure 3. (XLS 34 KB)

Genes (7): CAV3, PLVAP, FLOT2, CAV2, CAV1, SCARB1, FLOT1
Column: 12864_2014_6406_MOESM7_ESM.xls-caveolae_in_hgmec_not_in_hmvec-Name
Caption: (12 copies/200,000). On the other hand caveolin-1 involved in endo- and transcytosis [20] (CAV1, [GenBank:NM_001**7**)  Additional file 7: Table S5: Lists of caveolae pathway molecules present in HGMEC and absent in dermal microvascular endothelial cells. Connectivity: high degree of connectivity represents proteins which are more likely to be essential for survival. (XLS 25 KB)

Paper: PMC4156628
